Paper: PMC5726601
Source: Rummagene, which extracts columns of genes from supplementary tables. Genes are given as human symbols even where the study used another organism, and not in the table's order.

Column: v1.xml-Table_2-Gene
Genes (20): AMER3, ARPC1B, BLZF1, BPIFB4, CADPS2, DOCK1, EIF3A, EPB41L5, ETFB, ISOC2, LILRB5, LRRK1, MUC12, MUC17, MUC4, NLRP5, TAS2R16, TNR, UGT2B28, ZNF175
